Gene lists read by software from the paper's tables and supplementary files (Rummagene). Names were converted to human gene symbols, whatever the organism studied; row order is not kept.

Genes (24): ACTB ARPC1B CARMIL2 CDC42 CEBPE CFTR CORO1A DOCK2 DOCK8 FERMT3 ITGB2 MAP3K9 MEFV MSN NCKAP1L PFN1 PSTPIP1 RAC2 RASGRP1 SLC35C1 STK4 WAS WDR1 WIPF1
Column: fimmu-11-604206.nxml--Gene
Caption: immune system have been linked to actin cytoskeleton abnormalities (numbers are related to the **Table 1**)  Monogenic immune system diseases characterized by actin remodeling defectsProfilin 1Beta-actinWDR1Coronin1ACarmil2ITGAL/M/XGDP-L-fucose transporterKindlin-3CFTRMoesinRasGRP1CDC42RAC2DOCK2DOCK8HEM1WASPSTK4WIPF1ARPC1BPSTPIP1PyrinMevalonate kinaseMLK1C/EBPe

Genes (13): ARPC1B CDC42 CFTR DOCK2 DOCK8 MAP3K9 NCKAP1L PSTPIP1 RAC2 STK4 WAS WDR1 WIPF1
Column: fimmu-11-604206.nxml--Protein

Paper: PMC7817698
